Paper: PMC9126967
Source: Rummagene, which extracts columns of genes from supplementary tables. Genes are given as human symbols even where the study used another organism, and not in the table's order.

Column: 41467_2022_30382_MOESM5_ESM.xlsx-S3-Supplementary_Data_2_Expression_correlation_matrix_from_CT_induced_feISC_genes_in_the_Marisa_Marisa_et_al_2013_dataset
Genes (123): MEGF9, DUSP22, WFDC2, GALNT6, FXYD3, TPM2, LAMC2, ARHGEF4, SCEL, ABHD4, SERPINH1, GPC1, BOK, INF2, BAX, CLU, OSBPL6, RAB15, CXCL16, LAPTM5, WNT4, CCND2, KCNN4, KRT7, TRIB3, ITPKA, PHLDA3, GPX2, EPS8L1, VAMP5, BTG2, MYB, P2RY2, EPHA4, GNAI1, RAB11FIP5, PLCB3, AVPI1, ZMAT3, OAT, AEN, SH3BGRL2, CRIP2, ME2, ITGB4, KCNK5, PSMB9, CD99L2, GLIPR1, KIFC3, AK1, ABCC5, RAB27B, SLC5A1, ILDR1, BAIAP2, SPATA6, PRSS12, KRT18, RHOD, IL33, SLC4A11, COL18A1, LAMA3, ICAM1, CCND1, SPTSSB, TNFRSF10B, VEGFA, PDSS1, S100A4, TNNI2, TIMP2, S100A6, BEND7, SORL1, SERPINB5, PSCA, TSPAN4, TUBB6, WTIP, SLC12A8, PMEPA1, BCL11B, VSIG1, IFITM1, VNN1, GSN, LRP4, HKDC1, PPL, ACP3, IL1RN, PMM1, ARHGEF3, TTC9, CDX1, VDR, MSLN, SLC27A2, CLCF1, TBC1D2, EPN3, AGMAT, TSPAN6, MDM2, PRSS22, PLAUR, PLK2, PLCD3, ARL4C, MRAS, ANXA1, HUNK, CTSH, LY6D, SYT8, EMP1, CAPN2, HOOK1, GLIS3, PDZK1IP1, SAMHD1
